Paper: PMC8509041
Gene lists read by software from the paper's tables and supplementary files (Rummagene). Names were converted to human gene symbols, whatever the organism studied; row order is not kept.

Column: ijms-22-10459.nxml--Member
Caption: Mechanical stimuli may also regulate the activation of mechanosensing Ca2+-permeable channels such as TRP (**Table 4**)  Functional expression of TRP channels in osteoblast lineage cellsTRPM7TRPM3, TRPV4TRPV1TRPV1, TRPV4TRPV4TRPP1TRPP1, TRPP2TRPP2
Genes (5): PKD2, PKD1, TRPV4, TRPM7, TRPV1
